Paper: PMC8305866 (part 2 of 2)
Source: Rummagene, which extracts columns of genes from supplementary tables. Genes are given as human symbols even where the study used another organism, and not in the table's order.

Column: 13041_2021_832_MOESM3_ESM.xls-Maximum_vs_Autopsy-gene
Caption: RNAseq read summary is provided in the Fig. 2A. Cuffdiff analysis revealed **3**  Additional file 3. List of significantly altered genes analyzed by CuffDiff
Genes (292): FOLH1, MYLK, ANLN, ELOVL5, LAYN, VCAN, HPCAL1, ITM2A, QTRT1, PLPPR1, FAM193B, C1QL3, RAPGEF5, H1-2, CACNG2, CX3CR1, KCNK10, NQO1, CNTNAP4, MOG, GPD1, ENPP2, MIGA1, CPT1C, ZDHHC9, ENDOD1, MAN2A1, CCN2, TRMT1, KCTD12, SLC12A6, FCGBP, GCLC, METTL26, MNDA, FGF17, CTIF, WIPF3, CAV1, NMT1, PDE1C, ABCC8, RASD1, PGM5, LIPE, DOCK10, ZNF708, BPNT1, SYPL1, ELAPOR2, SLCO4A1, SLC12A2, NOP2, WSB1, NPIPA5, CC2D1A, SLCO1A2, PACC1, CARNS1, PRKDC, CREB5, PPP1R12A, SLFN5, CA14, KLHL32, PTPRJ, GCA, ATXN7L2, FKBP5, CHAC1, GLDN, MEGF10, B4GALNT4, FA2H, CLASP2, CUEDC1, MAG, MLXIPL, COL9A2, SLC11A2, MSX1, CDH19, CDC42EP1, SPOCK3, WDR44, MROH6, LDLRAD4, SPTLC1, PIGN, SLAIN1, MAGT1, ST8SIA3, GPR37, RBM3, SPTLC2, TGFA, SUPV3L1, GJB1, CACNA1A, PRKCH, POLE, SGK2, CFL2, MOSPD2, LPCAT4, HBB, SPR, SOCS6, C5orf15, ZNF692, COL4A5, LDB3, DOCK5, SH3TC2, STRN, ABI3BP, ANKRD13D, ATP11A, ARMH1, ELOVL1, SEMA6A, C21orf91, SNX30, SLC25A41, HSPB1, SORCS2, AGTPBP1, TESPA1, CLDN9, WASHC4, NXPH2, NPC1, TMEM278, MYO1D, SLC22A15, ALOX5AP, TMEM123, TMEM38B, TMTC4, FAM107B, BAG3, SLC25A39, GNAI1, DGKA, TMCC3, TSPAN15, ACAP2, MCAM, EPSTI1, ITGB1, ZNF488, LPCAT2, CAVIN1, BRD4, NKAIN2, ATP10B, PRR18, AGA, ABHD17B, CD44, GIMAP6, CCDC34, TGFBR1, MICALL1, TMTC2, CLIC4, CD82, HSPA1B, MKNK2, TMEM81, TCOF1, WIPF1, ANKRD44, FSD1, TF, TGFBR2, SEMA3G, G3BP2, SYT11, CTSS, SERINC5, DHRS9, ENPP6, SLC45A3, MARCHF1, NCAM2, ARFGEF2, TNC, TBC1D26, LUC7L3, CLK1, IFNGR1, DIP2B, SLC25A13, CEBPD, CRISPLD1, GALNT15, SPINDOC, GLIPR2, CYB5R2, TMEM209, ENPP4, DPY19L4, TMEM98, P2RX7, TTYH2, SERPINH1, ABCC4, MOXD1, PDE8A, DRC11, STEAP2, HELZ2, GSDMB, RBP7, ABCA8, KCNH8, IGFBP5, RASGRP3, APLNR, FRMD4B, EPHB6, S1PR5, HSPA1A, CD55, GALNT6, THBS2, SLFN11, HBA2, NET1, NAT14, ABCA7, FASTK, PXK, HYCC1, PIEZO2, NEIL1, MAP9, KLHL4, OLR1, LANCL1, PIANP, ICOSLG, EDIL3, JAK3, YIPF5, CORO1C, CTSO, TNNT2, FAM133A, DNAJC6, SEMA4C, PDE6B, HSF4, SGK1, LY6H, ERG, RNF208, TNFRSF25, CMTM5, DEPDC7, CMTR2, CARTPT, TEK, AMOTL2, PLLP, UGT8, PLP1, SEPTIN10, IGSF11, LAMP2, MOBP, HAPLN4, CNDP1, BTAF1, GTF3C1, UNC5B, NKX6-2, CD9, PLD1, MRPL41, KDR, ST18, MOB3B, TMEM235, PRR5L, PTPRC, NOMO3, ASB2, SPATA13, OPALIN, REEP3

Column: 13041_2021_832_MOESM3_ESM.xls-Maximum_vs_Minimum-gene_id
Caption: RNAseq read summary is provided in the Fig. 2A. Cuffdiff analysis revealed **3**  Additional file 3. List of significantly altered genes analyzed by CuffDiff
Genes (504): SH3TC2, SOX10, KCNK10, APLNR, CPPED1, ABCG1, KLHL32, DYSF, FNBP1, IL17RE, SGK2, SPOCK3, CITED4, ITGB1, NECAB2, C10orf90, MAG, GABRD, RHOG, P2RX7, TRPM6, C1orf115, ERMN, TMEM273, CXCL14, GPR37, ST18, PCP4, PIEZO2, PPM1D, SLC11A1, EGFL7, NPY, PIANP, WIPF3, PIP4K2A, HPCAL1, RTKN, COL4A5, IGFBP5, BRCA1, IRAK4, CRYM, LRP2, DIP2B, DOCK5, ANKRD36, MAGT1, EPB41L4B, BBX, IFIH1, KIF13B, TAFA1, ADIPOR2, TSPAN15, ASS1, DLL1, GJB1, CHRNA2, ARL4C, CYB5R2, GJC2, LAYN, REEP3, CREB5, TMTC4, ASPDH, ZBTB18, SYNJ2, PAIP2B, CDC42EP1, LDLRAP1, NGB, ARHGEF10, IQGAP1, HAPLN2, CA2, ENPP2, C4A, BOK, PCSK6, SNX6, KLHL4, PLD1, SOX8, CRYAB, GAL3ST1, HBEGF, ARHGEF37, SLC9B1, ABHD17B, PRIMA1, ATP11A, PLP1, WNT7B, TRAF1, ATP10B, METTL26, PLLP, CERCAM, HK2, CNDP1, S1PR5, MOG, MOSPD2, ANKRD18B, NFKB1, TMEM63A, LRRC1, FCHO1, FOLH1, TMEM235, OPALIN, EMC2, LPAR1, PLPP2, FBLL1, MYO1D, SEMA4D, SLC30A3, CCDC184, TCF12, CDKN1C, SPSB1, SESTD1, SEMA3B, PICALM, DBNDD2, CA14, CCDC34, ANLN, CD82, LTK, H2AC6, USH1C, SERPINA3, PRR18, FAM114A1, SLC5A11, RTN4RL1, PADI2, LPCAT4, MEIS1, DPYD, NPC1, ACSL1, SCIN, SLCO1A2, MTUS1, PRKCH, CHRM1, MPZ, HTR2A, CRH, EIF3CL, SGK1, RASGRP3, KIF1C, NKAIN2, TJP2, SH3BP4, ARRDC2, PLIN3, ARAP2, OASL, NDE1, SPATA13, CUX2, TGFA, ASPA, KCTD16, PHLDB1, PIGT, FRMD5, AQP1, CYP27A1, SPON2, PSEN1, RHBDD2, ZFYVE16, FOXN2, LAMP2, KIT, PKD2L1, LACC1, ENOSF1, FLNB, TTYH2, TMEM278, LDB3, CHCHD6, ANKRD40, KCNF1, ELAPOR2, PLEKHH1, SLC26A9, NAT14, CAPN3, PXK, JPT2, COPRS, GFOD1, ELOVL1, KCNJ6, CALB1, PRR36, WSB1, CYP46A1, CDK6, FAM107B, PLPPR3, GADD45G, ISG20, GALNT6, FA2H, NPM2, PRKCQ, COL5A2, TNC, H2BC21, CCP110, WHRN, HRH3, BBLN, RPS6KA1, CEND1, NKX6-2, INAFM1, LGR5, LAIR1, SCAND1, IL34, MON2, SEMA6A, SOWAHA, MAPK11, IGSF11, SPP1, FAM222A, VCAN, ABCA6, TGFBR3L, DMRT2, TOB2, CERS2, CTXN3, CCN2, MOBP, RAPGEF5, SUN2, FOXO4, TESPA1, MAP7, CHST3, ADGRE5, CACNG8, GLTP, HPS5, PHYHIP, SLC22A15, RTP5, BCAS1, NSG2, CAVIN1, RASSF2, CFL2, GAB1, SGMS1, PLAC9, HIP1, FRYL, STAT4, TBC1D2, TMTC2, KIF19, NINJ2, AMER3, CBFB, INA, CLSTN3, GOLGA7, PARP4, AMOTL2, PRR5L, MCRIP2, ASB2, GPR83, PTPRH, LITAF, PDE8A, GPD1, CLDN11, AMPD3, VGF, TMEM98, ALAD, GALNT15, ZDHHC9, NTNG1, NFASC, TMEM196, SYPL1, GLIPR2, GLDN, DAAM2, TANC1, COX7A1, PACC1, DRC11, COL9A2, GRP, SPTLC2, DEPTOR, CMTM5, AMER2, DUSP10, MAP4K4, CPS1, BARD1, ERBIN, WDFY2, SLITRK4, WIPF1, CDH19, FUT1, TF, SLAIN1, CGN, MET, SYNGR2, POC1B, ENPP4, TYMS, ABCA8, MEGF10, VSTM2L, TP53TG5, PTP4A2, GAB2, CALB2, SEPTIN4, BEX5, CDH22, PROX1, CLCA4, ABCA2, EFNA3, RBP7, DOCK1, KCNC4, CDS1, CA4, MINDY1, IL15RA, CD55, MOB3B, TNS1, GPRIN1, HS6ST1, PTPDC1, SEMA4C, GREM1, CD22, SLC44A1, MAN2A1, CAMSAP3, LY6H, C1QL2, LYPD6B, DOCK10, DUSP16, JAK3, CAMK1G, C21orf91, PKP3, STARD9, FAM124A, UGT8, DBNDD1, TFEB, CARTPT, DEPDC7, CHGA, ZDHHC20, FAM221A, ARL9, CACNB3, LIPE, EFS, COMTD1, ZFP57, SLC12A2, ICOSLG, GRM7, PTPRC, CCK, SPEF1, ZNF536, TMEM160, DNAH17, SFR1, CAV1, CD9, ACTL6B, LAMP5, CEP85, SLC45A3, TMCC3, LBR, FRMD4B, ATF3, PHF8, MICALL1, SEZ6L2, NPY1R, MGAT5B, CSF1, NT5DC3, GLRA3, PDE6B, HAPLN4, GCLC, SNX1, UNC5B, ITPKA, VWA1, KIAA1755, MCAM, SERTM1, SLC13A3, SFRP1, FOXG1, FGF1, ZNF708, ADARB2, TMEM144, SEPTIN10, PDE1C, CRTC3, CD44, PMP22, CBLN2, IKZF2, SLC17A6, C2CD4C, CDC42EP2, HEATR6, CABP1, TCERG1L, ENPP6, KCNJ4, ADAMTS1, CNTN2, DDR1, DMKN, EFNA1, RTN4R, NRXN3, PLAAT3, KCNJ11, SPTSSB, ST6GALNAC5, TJAP1, RASL12, KCNJ2, SMIM24, PPEF1, SHTN1, CDR2L, CSMD1, CNTNAP4, ARRDC4, HLA-DRA, CLIC4, TLE4, AIF1L, VAMP3, ATL3, STRN, TPPP3, FAM133A, CPNE6, ELOVL7, FNDC10, CTSV, BCL6B, ANO3, MAP6D1, KLK6, TRIM62, IER5L, HYCC1, LIN7B, CDK18, PNMA3, SLC25A13, PNMA5, MYLK, DAPK2, CCDC150, KCNH8, PRKCG, RNF208, CYTH1

Column: 13041_2021_832_MOESM3_ESM.xls-Maximum_vs_Minimum-gene
Caption: RNAseq read summary is provided in the Fig. 2A. Cuffdiff analysis revealed **3**  Additional file 3. List of significantly altered genes analyzed by CuffDiff
Genes (508): ADIPOR2, ALAD, CDKN1C, REEP3, SPATA13, GPIHBP1, SMIM24, GFOD1, SERPINA3, LTK, GLRA3, ARHGEF37, MYO1D, BCL6B, CMTM5, NPC1, MON2, STARD9, P2RX7, AMER2, TYMS, CD55, PLIN3, LAYN, LAMP5, CHRM1, LDLRAP1, CPS1, SEPTIN4, DAAM2, CUX2, ERMN, TMEM273, FAM124A, S1PR5, EFS, CCN2, TCF12, MEIS1, PDE6B, ZDHHC9, ARHGEF10, ABCA6, MPZ, ASPA, GRM7, CDC42EP1, IL15RA, GAB2, AMER3, DAPK2, ZFYVE16, HLA-DRA, PLAC9, DBNDD2, CREB5, HYCC1, INA, SEMA4C, GAL3ST1, WSB1, ENPP4, PROX1, PMP22, ZNF536, KCTD16, KIT, FUT1, TNS1, HEATR6, ZFP57, ANKRD36, FAM107B, PIEZO2, KCNH8, TMTC4, ACSL1, NFASC, AIF1L, CSF1, HAPLN4, SLC9B1, CHST3, FNDC10, IGFBP5, GPRIN1, SPTSSB, SPEF1, LACC1, HBEGF, H2AC6, BRCA1, PLP1, CDC42EP2, PCP4, DUSP16, UGT8, ELOVL7, GPR37, NINJ2, ARL9, FAM222A, ADAMTS1, PIP4K2A, LAMP2, FOXG1, CDS1, PRAG1, BOK, LRRC1, CALB1, OASL, SLC44A1, SGK2, LIPE, CABP1, PKD2L1, PRKCG, FOXO4, CFL2, KIAA1755, VAMP3, DUSP10, GRP, SGMS1, PTPRC, CSMD1, LIN7B, CRH, COL9A2, KLK6, RASSF2, PHYHIP, ANO3, GJB1, ELAPOR2, COL5A2, GADD45G, TRPM6, HTR2A, PADI2, SLC26A9, NDE1, SLC5A11, CPNE6, KCNJ2, MAG, SPSB1, NSG2, PKP3, TJAP1, EMC2, SYNJ2, SYNGR2, TESPA1, PNMA3, TRIM62, CAPN3, C2CD4C, FNBP1, VCAN, TPPP3, PNMA5, CA4, NGB, INAFM1, CLIC4, FAM133A, OTUD7B, HK2, CHCHD6, DRC11, PXK, CDH22, SEZ6L2, SERTM1, DPYD, COL4A5, SH3BP4, VGF, HRH3, ABHD17B, RPS6KA1, CCP110, CD82, ZBTB18, EFNA1, ANKRD40, DIP2B, TMEM144, MEGF10, GALNT6, SCIN, TMTC2, TMEM160, WIPF1, SUN2, GPR83, CCL3, EFNA3, SLC13A3, ANLN, LRP2, NFKB1, MOBP, H2BC21, KCNK10, IKZF2, SESTD1, DMRT2, RNF208, PTPRH, SCAND1, SOX8, POC1B, CD44, KCNJ4, GALNT15, NECAB2, TOB2, SFR1, NKX6-2, NTNG1, KCNF1, MTUS1, MAP6D1, VWA1, DEPTOR, PLAAT3, PRIMA1, NPY, SNX1, IER5L, ASS1, AQP1, SLITRK4, SLC12A2, CDH19, LPAR1, SLC11A1, IGSF11, CACNB3, IL17RE, NT5DC3, GCLC, PLEKHH1, PLPP2, NPY1R, TNC, RHOG, DDR1, MAGT1, DOCK1, SOWAHA, CHGA, FOXN2, FBLL1, COPRS, MAP4K4, ASB2, TXNIP, MAP7, UNC5B, AMOTL2, CBLN2, CNTN2, CITED4, CD9, ABCG1, SPP1, NAT14, ISG20, ZNF708, CTSV, MAN2A1, SLCO1A2, SEMA4D, CYP27A1, SLC45A3, KLHL4, STRN, FRMD5, ITPKA, PPEF1, ELOVL1, CHRNA2, EPOP, CALB2, MOG, PLPPR3, ZDHHC20, PIGT, PRKCH, GABRD, ST6GALNAC5, ICOSLG, KIF19, GREM1, TCERG1L, KLHL32, CA2, GPD1, AMPD3, SLC22A15, BBX, DMKN, PHF8, SEPTIN10, HS6ST1, GAB1, C10orf90, TSPAN15, CXCL14, CCK, CEND1, FGF1, DBNDD1, DYSF, TMEM98, SEMA3B, PIANP, KCNJ11, DOCK10, PRR5L, PTP4A2, PHLDB1, JAK3, MET, CTXN3, ATP10B, HPS5, MCRIP2, CYB5R2, DEPDC7, SFRP1, NKAIN2, GLTP, ATF3, DNAH17, TMEM196, CRYM, CYTH1, WHRN, RTN4R, PRKCQ, MYLK, ATP11A, CEP85, FRMD4B, BARD1, PCSK6, LDB3, CA14, FA2H, TMEM278, CRTC3, ABCA8, CAMK1G, WNT7B, CD22, LGR5, PARP4, MCAM, SH3TC2, ARRDC4, WDFY2, PPM1D, CLCA4, OPALIN, ARRDC2, RHBDD2, CLSTN3, LPCAT4, CCDC34, ENPP6, MOSPD2, BBLN, FOLH1, ACTL6B, TBC1D2, CPPED1, CLDN11, TLE4, STAT4, CACNG8, TGFBR3L, TTYH2, ST18, TGFA, C1QL2, CYP46A1, HIP1, HAPLN2, EPB41L4B, SYPL1, NPM2, TRAF1, CERS2, TMEM235, MGAT5B, PSEN1, ARAP2, MOB3B, HPCAL1, BEX5, DOCK5, MICALL1, ABCA2, PTPDC1, FCHO1, KCNJ6, CDK6, TMCC3, SLC25A13, IL34, RTN4RL1, RTKN, SOX10, PICALM, ENOSF1, USH1C, PRR18, RBP7, KIF13B, FAM221A, PAIP2B, SLC17A6, IRAK4, KCNC4, LY6H, ATL3, PDE8A, RAPGEF5, CERCAM, SEMA6A, GLDN, MAPK11, LITAF, TMEM63A, FAM114A1, LYPD6B, SPOCK3, SPON2, SGK1, ZNF488, NRXN3, CAVIN1, ITGB1, TAFA1, SNX6, WIPF3, PACC1, DLL1, CRYAB, C1orf115, VSTM2L, ARHGAP23, BCAS1, CDK18, C4A, LBR, PDE1C, FRYL, CCDC150, CGN, SLAIN1, ANKRD18B, TJP2, COMTD1, COX7A1, ENPP2, ERBIN, TF, LAIR1, CAV1, RASGRP3, APLNR, GOLGA7, MINDY1, CBFB, RASL12, SPTLC2, GJC2, TANC1, CCDC184, GLIPR2, CARTPT, TFEB, METTL26, C21orf91, PLD1, KIF1C, IFIH1, CDR2L, EIF3CL, PLLP, TP53TG5, CNTNAP4, SLC30A3, ADARB2, FLNB, CNDP1, ARL4C, CAMSAP3, IQGAP1, EGFL7, SHTN1, ASPDH

Column: 13041_2021_Article_832.nxml--Patient_ID
Caption: Based on ECoG recordings, the regions were graded from scores of **1**  Clinical characteristics of patients and controlsF1F2F3F4F5F6F7F8F9A1A2A3A4A5A6A7A8
Genes (9): ATP5PF, F8, F9, TWF1, F3, SEMA4D, F7, F2, F5

Column: 13041_2021_832_MOESM5_ESM.xls-Minimum_vs_Autopsy-Gene_ID
Caption: revealed 38 differentially expressed genes (16 up-regulated and 22 down-regulated) in MIN vs autopsy; 32**5**  Additional file 5. List of significantly altered genes analyzed by EdgeR
Genes (29): H2BC5, CYP21A2, NPIPA5, HSPA1B, MS4A14, DNAJB1, NPIPB6, NOMO3, ADCY10, SAA1, KIF25, GSDMB, CSF3, TRIM29, DHRS9, CLK1, MLKL, HSPA1A, FLACC1, LTA, SLFNL1, HSPA6, FOXJ1, LSMEM1, DNASE1L2, IL33R, NPC1L1, HBB, SERPINH1

Column: 13041_2021_832_MOESM5_ESM.xls-Maximum_vs_Autopsy-Gene_ID
Caption: revealed 38 differentially expressed genes (16 up-regulated and 22 down-regulated) in MIN vs autopsy; 32**5**  Additional file 5. List of significantly altered genes analyzed by EdgeR
Genes (433): HCFC1R1, TBC1D12, CCDC120, NHLH1, TRARG1, LRRIQ1, KCNK10, ZNF814, PCDHGC4, GJB1, EFNA3, CD9, AMH, ZGLP1, FOXN4, POLE, SLC23A3, ELK1, SESN2, TNFAIP6, DEFB1, TCOF1, CYP21A2, ABCC8, ZNF578, IL33R, PROZ, MICAL1, HHIP, CTXN3, H2BC5, P2RY12, GCLC, CKMT1B, PPEF2, NAGPA, CARNS1, MMP17, RNF208, SLC22A14, PTPRJ, PSPN, ABCA8, DNAJC14, GPR37, AGPAT2, DEFB134, EVC2, DSC3, IGFBP5, CCDC166, TAF7L, IZUMO1, TTYH2, CCDC34, PLP1, H4C3, PLLP, KLHL11, ALS2CL, DNASE1L2, CPO, NR2F6, CNDP1, ASGR2, WFIKKN1, GPR34, MAGT1, CYB5R2, C21orf91, FUT1, LIMD2, CACNA1A, NQO1, LTA, C17orf113, TNFRSF18, TMEM144, KLHL32, QRICH2, TNC, AK1, SIRT4, ASPDH, ARL6IP4, KRT14, MAP9, MOXD1, PCDHGB4, CLDN9, GSDMB, RHOU, EFCAB12, SELENOP, REEP3, GNRH2, MOBP, MIGA1, SLC12A2, SPTBN5, PHLDB1, MLXIPL, PLEKHH1, NAB2, CNP, IRGC, MKNK2, TNFRSF25, KISS1, SPPL2C, KRT80, CRISPLD1, TSPAN15, CX3CR1, COL5A2, OR2H2, TMEM81, TF, CFAP251, FXYD7, VPREB3, FLACC1, NXPH2, SYPL1, SLC10A1, TMTC2, NAA10, PRRG1, KCNU1, PRB1, DGKA, NPIPB7, SMG8, AMOTL2, PNMA6A, OR2B6, TRAM1, GLI4, PACC1, LIPA, CD82, ATP11A, PCDHGA9, RNF207, ARMH1, HSPB1, DNAJC22, KLHL17, ADAM33, DRC11, KLC1, PAX2, SLC10A2, SGK1, CCDC24, DRC7, GPD1, STC1, MYL7, MCRIP2, FAM186A, TRAM1L1, DOK3, ZNF141, SPACDR, PKDCC, PRSS8, CFAP90, NOMO3, SLC45A3, SNX32, HSD11B2, HDAC10, TMEM278, SAA1, NEIL1, DRICH1, CC2D1A, SLC25A41, GNRH1, MUC12, SOCS3, PASK, KDR, CRYBG3, FAM89B, CMTM5, NPC1L1, ADGRE1, PRR36, OPALIN, LSMEM1, SRRM5, CFP, FGF17, TMEFF1, ZNF358, WIPF3, ZFHX2, ADAMTS4, TRIM59, ADGRE5, COL4A5, MYRFL, AGER, CSF3, MDGA2, RECQL4, STRC, ZNF692, FGL1, ITGB1, GRM6, NPIPA1, TGFA, GSG1, TTC21A, CCNP, UCN, PCDHGA5, SCT, HTR3A, KRT6A, HBB, MOSPD2, TMEM191C, LAMP2, MAN2A2, IL21R, PCSK6, PLEKHG4B, WFDC10A, OVGP1, SPOCK3, C8orf90, DHRS9, SLFNL1, GLIPR2, NOP2, MKI67, MAG, SIX4, YJEFN3, FGFR4, FXYD2, SLAIN1, LY6H, HSF4, TCP11L2, SEMA3E, UGT8, RS1, ADGRG4, SPTLC1, GPR17, ANKRD18B, ALLC, CARTPT, DRGX, CREB3L3, DNAJB1, KLK14, MCAM, LDB3, PABPN1, GPR35, KCNJ6, SYT11, RCVRN, TPM2, YPEL3, CYP3A4, SH3BP5, ZNF732, MYRF, SLFN5, SH3TC2, CALML6, RNASE1, FAM133A, WDR44, H1-2, MS4A14, ASB2, DNAH8, SPR, CLDN11, LRRC66, PHLDA2, HES7, HSPA1A, FAM107B, SBSN, NPIPA5, SLCO4A1, FOLH1, FOXJ1, MRPL41, MROH6, TMCC3, UCP3, SLC7A9, METTL26, INAFM2, ODAD3, AOC2, ATXN7L2, NPIPA3, ORM2, AZU1, BPIFB1, OLIG2, ITGA2, HSPA6, PPP1R14A, ABCC5, GYPB, CHAC1, NPIPB11, ITGAV, FITM1, LPCAT2, ATP4A, CRLF1, CACNG2, S100A7, TMC7, SUCNR1, TRIP13, NPIPB6, ERMN, KCNH8, RNF13, ESPN, ANGPTL2, ST6GALNAC3, P3H3, ADCY10, CEPT1, EDIL3, NPC1, ENPP4, DLX3, MEGF10, ENPP2, JSRP1, ONECUT2, TEX29, RBM6, EVI2A, BAG3, BRD4, GRHL2, SGK2, KANK4, NEUROD2, ABCA7, TYMS, CORO6, C6orf163, HGFAC, CHST6, STK36, CYP2C19, NR1D1, CEACAM19, RAX2, KNG1, DBNDD2, PMM2, SH3RF2, ALOX15, MBOAT7, GLDN, GALNT15, HPCAL1, KRTDAP, PRR18, FRMD4B, DOCK10, NET1, KLC3, EPPIN, GAGE10, CERS2, ENDOD1, PLK5, TMTC4, GDPD3, MOB3B, CCDC194, ITM2A, LCT, PLPPR1, RASD1, MSX2, TMPRSS15, MSX1, ANLN, S1PR5, GLIS1, NANOS2, PTK2B, HSD11B1, PCK1, NPIPB12, TMEM125, C1GALT1C1L, DEFA5, CTXN2, INSL3, COLQ, TM6SF2, G0S2, HSPA2, ST18, LTK, ACBD6, GPR62, KDF1, RHBDL1, ENPP6, KCNIP2, COX6B2, BORCS8, HSPA1B, TGFBR2, GNB3, CRYGA, CCN2, CEL, SPAG5, CDCA3

Column: 13041_2021_832_MOESM5_ESM.xls-Maximum_vs_Autopsy-Gene_Name
Caption: revealed 38 differentially expressed genes (16 up-regulated and 22 down-regulated) in MIN vs autopsy; 32**5**  Additional file 5. List of significantly altered genes analyzed by EdgeR
Genes (432): ARL6IP4, CRLF1, PSPN, GLI4, YPEL3, GALNT15, C17orf113, AGPAT2, TNFRSF18, H2BC5, COL5A2, SPPL2C, PHLDA2, GYPB, GPR62, ONECUT2, ADAMTS4, TPM2, EFNA3, GPR34, ELK1, CCDC120, PACC1, GDPD3, SLC12A2, MKNK2, PCDHGA5, CCN2, DRC7, UGT8, KLC1, CRYBG3, TMEM278, TRIM59, PCSK6, SIRT4, OPALIN, CNP, TMTC2, NANOS2, GSDMB, SLC10A1, GPR17, NPC1, SLC10A2, MOSPD2, C1GALT1C1L, BAG3, CREB3L3, WFIKKN1, SH3BP5, SESN2, DRICH1, DHRS9, MICAL1, BPIFB1, TNFAIP6, ZNF141, PNMA6A, PLK5, RNF13, OLIG2, SRRM5, ABCA7, TYMS, FGL1, ABCC8, NAGPA, ASPDH, TMEM191C, NET1, PRRG1, FAM89B, PLLP, ZNF692, NPIPA5, DRGX, STC1, GPR37, SMG8, NHLH1, OVGP1, ARMH1, ZFHX2, AOC2, NQO1, AMOTL2, ZNF578, RAX2, LDB3, MYRF, ST6GALNAC3, SLC23A3, ORM2, ALLC, MYL7, CCDC194, LRRC66, CMTM5, NPIPB6, MKI67, MEGF10, CYP2C19, CACNA1A, ZNF358, TMEM125, CRYGA, HSD11B2, PLPPR1, SYPL1, SPTLC1, PCK1, TMEFF1, IRGC, MSX2, CD9, CERS2, PKDCC, NAA10, CCNP, NPIPB7, KDF1, LY6H, KRT6A, FOXJ1, PRB1, GPD1, COLQ, PPP1R14A, TM6SF2, ZNF814, ADAM33, UCN, FAM133A, PRR18, HSD11B1, NAB2, AMH, GJB1, CRISPLD1, SELENOP, STRC, PRSS8, HSPA1B, AZU1, S100A7, MIGA1, CALML6, CYP3A4, TGFBR2, C21orf91, CYB5R2, ALS2CL, MCAM, EVI2A, PPEF2, HSPA6, LPCAT2, CLDN9, TMEM144, KLK14, MROH6, PLP1, HCFC1R1, MOBP, PRR36, RHOU, KCNJ6, GLDN, LCT, CHST6, ENPP6, KRT80, SLCO4A1, SH3RF2, CARNS1, ITGA2, SIX4, LTK, HDAC10, NOP2, ZGLP1, DNASE1L2, ZNF732, MCRIP2, ALOX15, PCDHGB4, IGFBP5, PAX2, RCVRN, NEIL1, DSC3, RECQL4, LIPA, FAM186A, ASB2, PCDHGC4, DNAJC22, P2RY12, SAA1, CPO, NPIPB12, GPR35, FRMD4B, EPPIN, KLHL32, MS4A14, HBB, OR2B6, WFDC10A, ESPN, ITM2A, KRT14, DOK3, MRPL41, PASK, KISS1, CFAP90, DEFB134, ACBD6, P3H3, MDGA2, IL33R, PTK2B, DBNDD2, SNX32, HSPA2, CACNG2, TRARG1, HPCAL1, SCT, DLX3, ANLN, TBC1D12, CEPT1, HHIP, SLFNL1, TF, INAFM2, CTXN2, GLIPR2, SUCNR1, ASGR2, SLAIN1, H4C3, KLC3, METTL26, KLHL11, BORCS8, POLE, IL21R, ST18, NPC1L1, HTR3A, CSF3, HSPA1A, MSX1, DRC11, NPIPB11, PLEKHG4B, ODAD3, SPACDR, SOCS3, TCOF1, PABPN1, CCDC24, GCLC, SLC25A41, NEUROD2, DOCK10, CCDC166, KCNU1, CEL, FLACC1, KNG1, ADGRG4, RBM6, DEFB1, CKMT1B, TSPAN15, MOB3B, CTXN3, CLDN11, AGER, TTC21A, ENDOD1, CHAC1, G0S2, JSRP1, S1PR5, ENPP4, LIMD2, CD82, ATXN7L2, PMM2, HSF4, PCDHGA9, TMTC4, DGKA, ITGAV, ANKRD18B, SBSN, EDIL3, FOLH1, MAGT1, NOMO3, RS1, MUC12, LRRIQ1, MAG, H1-2, TNC, VPREB3, RNF208, COL4A5, RHBDL1, CDCA3, SLFN5, NPIPA1, UCP3, SYT11, FGF17, GRHL2, WIPF3, FAM107B, COX6B2, PLEKHH1, MAP9, LAMP2, ADGRE5, RNASE1, MYRFL, SEMA3E, EVC2, DNAH8, NXPH2, OR2H2, SPOCK3, DNAJC14, NR2F6, DEFA5, CFAP251, CCDC34, PHLDB1, TTYH2, MMP17, ABCC5, TRAM1, KANK4, TMPRSS15, AK1, CX3CR1, ITGB1, CYP21A2, RASD1, CC2D1A, TNFRSF25, NPIPA3, SLC22A14, EFCAB12, SGK2, ABCA8, SGK1, ATP11A, INSL3, TRAM1L1, SPR, KLHL17, REEP3, MOXD1, TAF7L, SLC7A9, SH3TC2, FXYD7, TMEM81, C6orf163, STK36, PROZ, TEX29, MAN2A2, CARTPT, BRD4, KCNK10, GNRH1, KCNIP2, GNB3, FXYD2, KCNH8, CFP, FOXN4, ATP4A, SPTBN5, KRTDAP, LSMEM1, RNF207, ANGPTL2, IZUMO1, LTA, ERMN, CEACAM19, FITM1, GAGE10, ENPP2, HGFAC, KDR, CNDP1, GRM6, TGFA, HSPB1, DNAJB1, ADCY10, PTPRJ, WDR44, YJEFN3, NR1D1, FUT1, GNRH2, QRICH2, ADGRE1, SPAG5, HES7, FGFR4, MLXIPL, TMCC3, CORO6, TRIP13, TMC7, MBOAT7, TCP11L2, GSG1, GLIS1, SLC45A3

Column: 13041_2021_832_MOESM5_ESM.xls-Maximum_vs_Minimum-Gene_ID
Caption: revealed 38 differentially expressed genes (16 up-regulated and 22 down-regulated) in MIN vs autopsy; 32**5**  Additional file 5. List of significantly altered genes analyzed by EdgeR
Genes (233): HHIP, LITAF, MAP7, CMTM5, SLC26A9, SLC44A1, MAG, CERS2, ABCA8, LDLRAP1, TMEM278, GRP, PDE8A, SEPTIN4, LTK, KLK6, LRP2, CYB5R2, TJP2, GALNT15, FXYD7, CFL2, OPALIN, GPD1, TMEM52, C8orf90, TF, CARTPT, SYNGR2, SHROOM4, COL5A2, PTPRH, TMEM125, PLAAT3, MOSPD2, GPR37, PLP1, CLIC4, GLDN, CNP, TMC6, SCD, MOG, CAPN3, ELOVL1, AIF1L, SLC45A3, COL4A5, ERMN, GLIPR2, RASGRP3, WIPF1, CRYAB, RNASE1, ADAMTS14, PLEKHH1, NKX6-2, TGFB3, GJB1, TMEM98, PTGES3L, CTNNA3, GLTP, FANCB, TMEM235, SOX10, ZFP57, MYO1D, PLEKHG3, TMEM139, PRRG1, TGFA, GAL3ST1, SPP1, ZNF536, PRIMA1, PIEZO2, DBNDD2, SYNJ2, TMEM63A, ERBB3, SGK2, BOK, CNTN2, CDH19, FAM107B, PLD1, STARD9, FRYL, CLMN, SEMA3B, ASPA, MAN2A1, ABCA2, DHRS7C, MSX2, MAP4K4, REEP3, ENPP2, LAMP2, ABCA6, MYO1E, TSPAN15, KDF1, TMEM140, VRK2, ZDHHC9, FLNC, C21orf91, USP54, PLXNB3, ICOSLG, CDC42EP1, TNC, TMTC4, NPC1, CNKSR3, CALB2, AKAP19, TYMS, DYSF, FGF1, C6orf141, SLCO1A2, SLAIN1, EMP1, SEMA4D, SLC31A2, ITGA2, SH3TC2, KIF13B, S1PR5, BMP3, PPP1R14A, ACSL1, UGT8, SELL, EFS, KCNK10, TRIM59, PLLP, TJAP1, GYPE, PRTN3, PACC1, EVI2A, LAYN, DOCK5, CREB5, TMTC2, GJB3, PDE1C, MCAM, OXGR1, TMCC3, DNAH17, PHLDB1, SFRP1, RHBDL2, HOXD1, P2RX7, PRR18, CARNS1, TMC7, PLPP2, AQP1, PXK, ADAMTS1, CLDND1, ENOSF1, FREM3, KNG1, LDB3, HDC, MBP, CD22, RNF125, RHOU, BTBD16, ADAMTS4, LRRC63, ANLN, COL9A3, FOLH1, NDE1, OLIG2, TMEM144, WSB1, TTYH2, GPR62, ATF3, ARHGEF37, MOBP, ST18, CDR2L, SEMA6A, SLC5A11, JAM3, SLC6A9, PCSK6, DMRT2, NIPAL4, PAX2, JPT2, FAM124A, C10orf90, BCAS1, MYRF, FA2H, SLC27A6, ENPP6, GSG1, KCNH8, SVEP1, DAAM2, PAIP2B, PIP4K2A, PRR5L, FRMD4B, CLCA4, WHRN, CNDP1, CLCA2, CDKN1C, USH1C, CD9, RASSF2, DOCK10, MTUS1, LACC1, HSPA2, FAM222A, CLDN11

Column: 13041_2021_832_MOESM5_ESM.xls-Maximum_vs_Minimum-Gene_symbol
Caption: revealed 38 differentially expressed genes (16 up-regulated and 22 down-regulated) in MIN vs autopsy; 32**5**  Additional file 5. List of significantly altered genes analyzed by EdgeR
Genes (232): TMEM140, KCNH8, FOLH1, PLEKHH1, OPALIN, SLC27A6, TMEM125, PIP4K2A, HSPA2, FA2H, TMEM63A, CNP, COL4A5, ELOVL1, PLD1, RHOU, FGF1, ITGA2, WIPF1, SLC26A9, DHRS7C, GLTP, GJB3, DOCK10, PLLP, TYMS, PDE1C, CYB5R2, CLIC4, ACSL1, AIF1L, LTK, ANLN, USH1C, C10orf90, TMEM139, SYNGR2, TNC, PIEZO2, MOG, PRIMA1, MBP, SHROOM4, CLDND1, TMC6, FANCB, FAM222A, PRTN3, COL5A2, PLAAT3, CMTM5, SFRP1, ADAMTS1, LAMP2, C6orf141, MAP4K4, ZDHHC9, PPP1R14A, WSB1, TMTC4, FRYL, REEP3, COL9A3, NDE1, P2RX7, FAM124A, RHBDL2, PLXNB3, DAAM2, DBNDD2, FAM107B, MYO1D, AQP1, TJAP1, ZFP57, GJB1, ABCA8, CALB2, FLNC, NKX6-2, CDC42EP1, TGFA, PAX2, LDLRAP1, CARTPT, ABCA2, PHLDB1, ABCA6, MTUS1, FRMD4B, MOSPD2, GPR62, MOBP, TRIM59, FREM3, ATF3, LRP2, SLC5A11, SLC45A3, TMEM235, CDH19, ERBB3, SVEP1, ARHGEF37, LACC1, S1PR5, STARD9, SH3TC2, ADAMTS4, CLMN, MYO1E, BTBD16, DNAH17, ENPP2, EMP1, CLCA4, GYPE, PLPP2, MAN2A1, CD22, SLCO1A2, HDC, JAM3, WHRN, ENPP6, ERMN, PRR18, SELL, BCAS1, LAYN, TMEM278, EVI2A, OXGR1, LRRC63, OLIG2, PDE8A, SCD, RASSF2, PCSK6, PLEKHG3, MAG, TF, CARNS1, TSPAN15, PLP1, ICOSLG, GLDN, CLCA2, SOX10, HHIP, SEPTIN4, TMTC2, ZNF536, EFS, CLDN11, ENOSF1, SPP1, PRRG1, PAIP2B, PTPRH, TMEM98, GPR37, GRP, MAP7, PXK, LITAF, BMP3, CREB5, SEMA3B, CDR2L, GALNT15, TMCC3, SLAIN1, DOCK5, UGT8, PTGES3L, SGK2, TGFB3, PRR5L, SYNJ2, NPC1, TMC7, CNKSR3, CNTN2, TMEM52, ASPA, CAPN3, TMEM144, DMRT2, CTNNA3, JPT2, MSX2, GLIPR2, ADAMTS14, MYRF, CFL2, ST18, DYSF, PACC1, HOXD1, CNDP1, TJP2, RNASE1, CRYAB, KLK6, FXYD7, GAL3ST1, SLC44A1, TTYH2, CD9, KCNK10, VRK2, USP54, C21orf91, CDKN1C, NIPAL4, CERS2, BOK, MCAM, GPD1, GSG1, RNF125, SLC6A9, KNG1, KIF13B, LDB3, RASGRP3, SEMA6A, AKAP19, SLC31A2, KDF1, SEMA4D
